Paper: PMC6190893
Gene lists read by software from the paper's tables and supplementary files (Rummagene). Names were converted to human gene symbols, whatever the organism studied; row order is not kept.

Column: fphys-09-01327.nxml--Gene
Caption: Table **1**  Primers used for quantitative real-time PCRACACAACSS2ACTN3CEBPACD36CEBPBDGAT1DGAT2FABP4FASNGLUT4LPLMYL1MYOGPGK1PPARGPPARGC1APPIBPSMC4PUM1RPL30SLC27A4
Genes (22): ACACA ACSS2 ACTN3 CD36 CEBPA CEBPB DGAT1 DGAT2 FABP4 FASN LPL MYL1 MYOG PGK1 PPARG PPARGC1A PPIB PSMC4 PUM1 RPL30 SLC27A4 SLC2A4
